Paper: PMC12243309
Source: Rummagene, which extracts columns of genes from supplementary tables. Genes are given as human symbols even where the study used another organism, and not in the table's order.

Column: 40659_2025_630_MOESM1_ESM.docx-0-Gene
Genes (6): CAMK2A CAMK2B CXCL10 IL11 IL6 PRRT2
